Paper: PMC4171535
Source: Rummagene, which extracts columns of genes from supplementary tables. Genes are given as human symbols even where the study used another organism, and not in the table's order.

Column: pone.0108104.s001.xls-Table_S2-Unnamed_1
Caption: we only considered the genes represented in all of the datasets (Table S1 in **File S1**)  Table S1-S4. Table S1. Number of genes shared between different platforms; Table S2. The 190 DE genes defined for lung cancer; Table S3. Datasets of systemic lupus erythematosus; Table S4. Cell type specific expression in systemic lupus erythematosus.(XLS)  Click here for additional data file
Genes (186): PDLIM7 PLEKHA1 HK3 MS4A1 CDC25B JADE2 ESYT1 LAX1 RPL13 IL7R CD6 SLC38A1 MAGED1 MGAM AUTS2 ATIC TXN LRRFIP2 DUT AGFG1 NOP56 IL2RB VCAN PYHIN1 STXBP2 AARS1 CD3G ASGR2 PYGL CD96 FCER1G EXOSC10 SKAP1 TSPAN3 TGFBR3 PTPN4 TOM1 PPP1R16B DAAM2 RNASE2 MTARC1 URI1 RHOH GRB10 FKBP1A SPOCK2 CKAP4 PGLYRP1 NUP88 DDX24 CD63 LY9 TKT SEPTIN6 DDX47 CD247 KAT2A ID3 NCSTN ASAP1 POLR1E PRPS1 MAPK14 ECHDC3 RAB32 DENND2D IL1R1 MFSD1 NUDCD3 SEPTIN9 LTB4R RPL22 ECHDC2 TIMM22 GASK1B CYP1B1 RASGRP1 KLHL3 GAPDH DSC2 ETS2 CEBPD ATP6V0E2 ANPEP MAP4K1 FBL YWHAH TNIP1 RPL12 C3AR1 ABLIM1 FCN1 MMP9 ASGR1 BUD23 TBC1D2 STAT4 CTSD SMARCD3 IMPDH2 AKR1B1 GPR183 SORT1 CTNNA1 SPOUT1 ABCF1 IARS1 METTL9 CD3D MAPK1 SLAMF1 CD163 ARL4C VNN1 GCN1 LHFPL2 RAB29 TRAF3IP3 IL1R2 CDA PPP3CC CEBPA SIDT1 BACH2 FCMR DNMT1 RFTN1 SETD6 DYRK2 IRAK3 NCALD P2RY10 LTA4H FYN PRKCQ STAB1 FBXO21 PLAUR GSE1 TIMP1 HPSE LCK CTSA NRDC DOCK10 CCNB1IP1 ZNF337 CD2 ARG1 ECI2 KLF12 TPST1 DNAJA3 BIN1 NKTR ITPR3 S100A12 ENOSF1 SLC11A1 NOP53 CYBRD1 TMEM204 FCAR TSPO PTK2B RNASE4 GNS DYSF PIK3C2B RUNX3 CBLB SLC9D1 ITGAM PVRIG SLC22A4 CD79B CR1 NMT2 CA4 POLR2H SERPINB1 S100A9 BCL11A GPR18 ARHGEF11 CORO1C
